Paper: PMC8020982 (part 1 of 7)
Gene lists read by software from the paper's tables and supplementary files (Rummagene). Names were converted to human gene symbols, whatever the organism studied; row order is not kept.

Column: media-7.xlsx-All_rDEGs_by_Cell_Type-gene
Caption: This increase was greatest in mild patients, correlating with previous findings of immune exhaustion (**Table S7**)  S7 Table: rDEGs with their expression levels in each cell type where each rDEG’s adjusted p-values passed the p-value filter as defined in our Methods section. Column headings include indicators for which conditions are being compared where applicable. The conditions are numbered: “1=healthy control”, “2=mild COVID-19 patient”, “3=severe COVID-19 patient”. For example, the prefix “g2_1” indicates the comparison of mild patient expression levels minus healthy control expression levels. Log-fold change is reported relative to the natural log. Columns labeled “pct.1”, “pct.2”, or “pct.3” indicate the percentage of cells in the condition corresponding to that number with detectable expression of a particular gene. The “celltype” and “sample” columns indicate which cell type and which sample condition the rDEG passed filter in
Genes (47): APOC1, BCL2A1, C1QC, CD3E, CD68, CORO1A, CST3, CSTB, CTSB, CTSD, CTSL, FABP4, FCER1G, FTH1, FTL, GBP1, GBP5, GLUL, H3-3B, HLA-DRA, HLA-DRB5, IFI30, IFIT1, IFIT2, IFIT3, IFITM1, IFITM3, ISG15, JAK1, LGALS3, LYZ, MT-CO1, MT-CO3, MT-ND4L, MX1, NFKBIA, NUPR1, OASL, PLAUR, RESF1, RPL36A, RSAD2, S100A9, TMSB4X, TNFSF10, TYROBP, VAMP5

Column: media-5.xlsx-bal_M1_MoMa-Unnamed_0
Caption: per cell type for BAL samples, and 260 DEGs per cell type for PBMC samples.(**Table S5**)  S5 and S6 Tables: DEGs for BAL and PBMC samples respectively, separated by cell type, with raw p-values as well as FDR adjusted p-values. Each sheet is labeled by cell type. Column headings include indicators for which conditions are being compared where applicable. The conditions are numbered: “1=healthy control”, “2=mild COVID-19 patient”, “3=severe COVID-19 patient”. For example, the prefix “g2_1” indicates the comparison of mild patient expression levels minus healthy control expression levels. Log-fold change is reported relative to the natural log. Columns labeled “pct.1”, “pct.2”, or “pct.3” indicate the percentage of cells in the condition corresponding to that number with detectable expression of a particular gene
Genes (1130): ABCA1, ABCG1, ABHD12, ABHD5, ABI3, ACO1, ACOT2, ACOT7, ACOT9, ACP2, ACP5, ACSL1, ACTB, ACTG1, ACTR2, ACTR3, ADA2, ADAMTSL4, ADAP2, ADAR, ADGRE5, ADISSP, ADM, ADTRP, AGRP, AHNAK, AK2, AKIRIN2, AKR1A1, AKR1B1, ALAS1, ALDH1A1, ALDH2, ALDOA, ALOX5, ALOX5AP, ANAPC16, ANKRD22, ANPEP, ANXA1, ANXA2R, ANXA4, ANXA5, APEX1, APIP, APOBEC3A, APOC1, APOC2, APOE, APOL6, AQP9, ARF1, ARF5, ARF6, ARFGAP3, ARHGAP18, ARHGDIA, ARHGDIB, ARID5A, ARID5B, ARL6IP1, ARL6IP4, ARL8B, ARLN, ARPC1B, ARPC4, ATF3, ATF5, ATG3, ATOX1, ATP1B1, ATP5F1E, ATP5IF1, ATP5MC2, ATP5MC3, ATP5ME, ATP5MF, ATP5MG, ATP5MJ, ATP5PO, ATP6AP1, ATP6AP2, ATP6V0C, ATP6V1B2, ATP6V1C1, ATP6V1F, ATP6V1G1, ATRAID, AXL, AZI2, B2M, B4GALT5, BACH1, BAG1, BAG3, BANF1, BAX, BAZ1A, BBLN, BCL2A1, BEX4, BHLHE41, BLOC1S1, BLOC1S2, BLVRA, BNIP3L, BSG, BST2, BTG1, C1QA, C1QB, C1QC, C1orf162, C1orf56, C3AR1, C5AR1, CALHM6, CALM1, CALM2, CALM3, CALR, CAPG, CAPN2, CARD16, CASP1, CASP4, CAT, CBR1, CBX3, CCDC85B, CCDC88A, CCL18, CCL2, CCL23, CCL3, CCL3L1, CCL4, CCL4L2, CCL7, CCL8, CCNI, CCNL1, CCPG1, CCR1, CCRL2, CD14, CD151, CD163, CD274, CD300E, CD300LF, CD302, CD36, CD37, CD38, CD4, CD40, CD44, CD47, CD48, CD52, CD53, CD55, CD59, CD63, CD68, CD69, CD72, CD74, CD81, CD82, CD83, CD84, CD9, CD99, CDC42, CDC42EP3, CDKN1A, CEBPB, CEBPD, CES1, CFD, CFLAR, CGAS, CHCHD10, CHLSN, CHP1, CHST11, CHURC1, CIAO2A, CIB1, CIMAP1B, CIRSR, CITED2, CKAP4, CKLF, CLDN7, CLEC12A, CLEC2B, CLEC4A, CLEC4E, CLEC5A, CLIC1, CLU, CMPK2, CNBP, CNDP2, COMMD6, COMMD9, COMT, COPS9, CORO1A, CORO1B, COX14, COX4I1, COX6C, COX7C, COXFA4, COXFA4L3, CPE, CREG1, CREM, CRIP1, CRTAP, CSF2RB, CSNK2B, CSRNP1, CST3, CSTA, CSTB, CTNNB1, CTSB, CTSC, CTSH, CTSL, CTSS, CXCL10, CXCL11, CXCL16, CXCL2, CXCL8, CXCL9, CYB5A, CYB5R3, CYBA, CYBB, CYP1B1, CYP27A1, CYRIB, CYSTM1, CYTH1, DAZAP2, DBNDD2, DDAH2, DDIT3, DDX60L, DECR1, DEFB1, DEK, DEMA1, DMAC1, DMXL2, DNAJA1, DNAJA4, DNAJB1, DNAJC15, DNASE2, DOK2, DPEP2, DPH3, DPYSL2, DRAM1, DRAP1, DSE, DST, DSTN, DTX3L, DUSP1, DUSP2, DUSP6, DYNLT1, ECH1, EDEM2, EEF1A1, EEF1B2, EGR2, EHD4, EIF1, EIF2AK2, EIF2S2, EIF3E, EIF3H, EIF3K, EIF3L, EIF4A1, EIF4A2, ELF1, ELOB, ELOC, EML4, EMP1, EMP3, EPSTI1, EREG, ERH, ERP29, ESRRA, ETS2, ETV6, EVI2B, EVL, EWSR1, EZR, FABP4, FABP5, FAM162A, FAM177A1, FAU, FBP1, FCER1G, FCGR1A, FCGR2A, FCGR3A, FCGRT, FCN1, FERMT3, FFAR2, FFAR4, FGL2, FGR, FIS1, FKBP15, FKBP4, FKBP8, FLNA, FLOT1, FN1, FNDC3B, FNIP2, FOLR3, FOS, FOSB, FPR1, FPR2, FPR3, FTL, FXYD6, FYB1, G0S2, GAA, GABARAP, GADD45B, GALM, GAPDH, GBP1, GBP2, GBP4, GBP5, GCH1, GCHFR, GIMAP4, GK, GLMP, GLRX, GLUL, GM2A, GMFG, GMPR, GNA13, GNB2, GNB4, GNG10, GNG5, GNPTG, GOLGA4, GPD1, GPNMB, GRB2, GRINA, GRN, GSN, GSTO1, GSTP1, GTF2B, GYPC, H1-0, H2AC19, H2AC6, H2AZ1, H3-3A, H3-3B, HAMP, HAVCR2, HCK, HCST, HDDC2, HEBP1, HELZ2, HERC5, HES4, HESX1, HEXA, HEXB, HIF1A, HINT1, HK3, HLA-A, HLA-B, HLA-C, HLA-DMA, HLA-DMB, HLA-DPA1, HLA-DPB1, HLA-DQA1, HLA-DQA2, HLA-DQB1, HLA-DRA, HLA-DRB1, HLA-DRB5, HLA-E, HLA-F, HM13, HMGA1, HMGB1, HMGN1, HMGN2, HMGN3, HMOX1, HNMT, HNRNPDL, HNRNPH1, HP, HPSE, HSBP1, HSD17B11, HSH2D, HSP90AA1, HSP90AB1, HSP90B1, HSPA1A, HSPA1B, HSPA5, HSPA6, HSPA8, HSPB1, HSPD1, HSPE1, HSPH1, ICAM1, ICAM2, ID2, IDO1, IER2, IER3, IER5, IFI16, IFI27, IFI27L2, IFI30, IFI35, IFI44, IFI44L, IFI6, IFIH1, IFIT1, IFIT2, IFIT3, IFITM1, IFITM2, IFITM3, IFNGR2, IGF1, IGFBP2, IGFLR1, IL10RA, IL15RA, IL18, IL1B, IL1R2, IL1RN, IL27, IL4I1, IL6R, INHBA, INSIG1, IRF1, IRF2, IRF7, ISCU, ISG15, ISG20, ITGA5, ITGAX, ITM2B, JAK1, JAML, JPT1, JUN, JUNB, JUND, KCTD12, KLF10, KLF2, KLF4, KLF6, KMO, LACTB, LAIR1, LAMTOR1, LAMTOR2, LAMTOR4, LAP3, LAPTM5, LCP1, LCP2, LDHB, LGALS1, LGALS3, LGALS3BP, LGALS9, LGMN, LHFPL2, LILRA5, LILRB1, LILRB2, LILRB3, LILRB4, LIMS1, LIPA, LITAF, LMNB1, LPL, LRP1, LRPAP1, LSM6, LST1, LTA4H, LY6E, LY86, LYN, LYSMD2, LYZ, MAFB, MAN2B1, MAP1LC3B, MAP3K8, MAPK6, MARCHF1, MARCKS, MARCO, MAX, MCEMP1, MCL1, MCUB, MDH1, MDK, METRNL, MFSD1, MGAT1, MGST2, MGST3, MICOS10, MICOS13, MIF, MIF4GD, MIIP, MINK1, MIS18BP1, MLF2, MLX, MME, MMP19, MNDA, MOB1A, MORF4L1, MPP1, MRC1, MRPL17, MRPL27, MRPL34, MRPL54, MRPL57, MRPS18C, MRPS21, MS4A4A, MS4A6A, MS4A7, MSR1, MT-ATP6, MT-ATP8, MT-CO1, MT-CO2, MT-CO3, MT-CYB, MT-ND1, MT-ND2, MT-ND3, MT-ND4, MT-ND4L, MT-ND5, MT-ND6, MT1F, MT1X, MT2A, MTHFD2, MX1, MX2, MXD1, MYADM, MYD88, MYDGF, MYL12A, MYO1G, MYOF, MZT2B, N4BP2L2, NACA, NADK, NAGK, NAMPT, NAP1L1, NAPA, NBDY, NBN, NBPF14, NCF1, NCF2, NCOA7, NDUFA1, NDUFA11, NDUFA13, NDUFA2, NDUFA7, NDUFB1, NDUFB2, NDUFB4, NDUFB7, NDUFB8, NDUFC2, NDUFS5, NECTIN2, NEDD8, NENF, NEXN, NFE2L2, NFKBIA, NFKBIZ, NINJ1, NME2, NMI, NOP10, NOP53, NPM1, NR1H2, NR1H3, NR3C1, NRBF2, NRIP1, NRROS, NT5C3A, NUCB1, NUCKS1, NUPR1, OAS1, OAS2, OAS3, OASL, OGFR, OLR1, OPTN, OSBPL1A, OSCAR, OTUB1, OTUD1, P2RX4, P2RX7, PABPC1, PARP10, PARP12, PARP14, PARP9, PCBP1, PCBP2, PCOLCE2, PDE4DIP, PDIA3, PDLIM1, PDXK, PEBP1, PECAM1, PET100, PFDN5, PFKFB3, PFN1, PGAM1, PGD, PHACTR4, PHB1, PHF11, PHLDA1, PHLDA2, PHLDA3, PIK3AP1, PILRA, PIM1, PIM3, PKM, PLA2G7, PLAAT3, PLAAT4, PLAC8, PLAUR, PLBD1, PLD3, PLEK, PLEKHO1, PLSCR1, PLXDC2, PML, PNPLA6, PNPT1, PNRC1, POLD4, POLR2L, POMP, PPARG, PPCS, PPDPF, PPIA, PPIB, PPIC, PPIF, PPP1CB, PPP1R15A, PPP1R18, PPP4C, PPT1, PRDX1, PRR13, PSAP, PSMA1, PSMA2, PSMA6, PSMA7, PSMB10, PSMB3, PSMB6, PSMB8, PSMB9, PSME2, PSTPIP2, PTAFR, PTGER2, PTMS, PTPMT1, PTPRE, PTTG1IP, PYCARD, PYURF, RAB10, RAB13, RAB1A, RAB20, RAB24, RAB31, RAB5IF, RAB8A, RAB8B, RABGAP1L, RACK1, RALA, RASGEF1B, RASSF4, RBCK1, RBM47, RBMS1, RBP4, RBX1, RELB, RESF1, RETN, REX1BD, RGCC, RGL1, RGS10, RGS2, RHBDD2, RHOA, RHOB, RHOG, RIGI, RIN2, RIPK2, RMDN3, RNASE1, RNASE2, RNASEK, RNASET2, RND3, RNF114, RNF13, RNF130, RNF181, RNF19B, RNF213, RPL10, RPL10A, RPL11, RPL12, RPL13, RPL13A, RPL14, RPL15, RPL17, RPL18A, RPL19, RPL21, RPL22, RPL23, RPL23A, RPL24, RPL26, RPL27, RPL27A, RPL28, RPL29, RPL3, RPL30, RPL31, RPL32, RPL34, RPL35, RPL35A, RPL36, RPL36A, RPL37, RPL37A, RPL38, RPL39, RPL4, RPL41, RPL5, RPL6, RPL7, RPL7A, RPL8, RPL9, RPLP0, RPLP1, RPLP2, RPN1, RPS10, RPS11, RPS12, RPS13, RPS14, RPS15, RPS15A, RPS16, RPS17, RPS18, RPS19, RPS2, RPS20, RPS23, RPS24, RPS25, RPS26, RPS27, RPS27A, RPS27L, RPS28, RPS29, RPS3, RPS3A, RPS4X, RPS5, RPS6, RPS7, RPS8, RPS9, RPSA, RRAGC, RRBP1, RSAD2, RSL1D1, RSL24D1, RTCB, RTN3, RTP4, S100A10, S100A11, S100A12, S100A13, S100A4, S100A6, S100A8, S100A9, SAMD9, SAMD9L, SAMSN1, SAP18, SARAF, SAT1, SCARB2, SCCPDH, SCD, SCIMP, SCP2, SDS, SEC11A, SEC61B, SEC61G, SEC62, SECTM1, SELL, SEM1, SEPTIN11, SEPTIN4, SERF2, SERPINA1, SERPINB1, SERPINB2, SERPINB6, SERPINB9, SERPING1, SERPINH1, SERTAD1, SGK1, SGTB, SH3BGRL, SH3BGRL3, SH3GLB1, SHFL, SHISA5, SHTN1, SIDT2, SIGLEC1, SIRPA, SKP1, SLAMF7, SLAMF8, SLC25A37, SLC25A6, SLC2A3, SLC31A1, SLC31A2, SLC38A2, SLC39A8, SLC3A2, SLC43A2, SLC7A7, SLC8A1, SLCO2B1, SLIRP, SMCHD1, SMIM26, SMIM29, SMIM30, SNU13, SNX1, SNX10, SNX2, SNX6, SOCS1, SOCS3, SOD1, SOD2, SP100, SP110, SPARC, SPCS3, SPHK1, SPI1, SPINT2, SPN, SPP1, SPTLC2, SQOR, SQSTM1, SRGAP2, SRGN, SRP14, SSB, SSR4, SSU72, STAB1, STAC, STAC3, STAP1, STAT1, STAT2, STAT3, STMN1, STOM, STX11, STXBP2, SUB1, SUPT4H1, SVIL, SYNGR2, TAGAP, TANK, TAOK1, TAP1, TASL, TBC1D4, TBCA, TCEA3, TCEAL4, TCEAL8, TCF7L2, TCIRG1, TCN2, TENT5A, TFEC, TFRC, TGFB1, TGFBI, TGM2, TGOLN2, THEMIS2, TIMP1, TIMP2, TKT, TLR2, TMA7, TMBIM1, TMBIM4, TMED10, TMEM123, TMEM140, TMEM14C, TMEM176A, TMEM176B, TMEM219, TMEM35B, TMEM50A, TMEM59, TMSB10, TMSB4X, TMT1B, TNF, TNFAIP3, TNFAIP6, TNFRSF14, TNFRSF1A, TNFRSF1B, TNFSF10, TNFSF13, TNFSF13B, TNNI2, TNS3, TOMM5, TOMM7, TPM3, TPM4, TREM1, TREM2, TRIB1, TRIM21, TRIM22, TRIR, TRMT112, TSC22D3, TSPAN3, TSPAN4, TSPO, TUBA1A, TUBA1B, TUBA1C, TUBB, TXN, TXNIP, TYMP, TYROBP, UBA52, UBALD2, UBB, UBC, UBE2B, UBE2D1, UBE2D3, UBE2J1, UBE2L6, UBL5, UBR4, UCP2, UNC93B1, UPP1, UQCR10, UQCR11, UQCRB, UQCRH, UQCRQ, USP15, USP18, VAMP5, VAMP8, VASP, VAT1, VCAN, VIM, VKORC1, VMO1, VPS29, VSIG4, WARS1, WBP2, WDR83OS, WIPF1, WSB1, XAF1, XRN1, YBX1, YWHAZ, ZBP1, ZC3HAV1, ZEB2, ZFAND2A, ZFP36, ZFP36L1, ZFP36L2, ZNF267, ZNF385A, ZNF638, ZNF706, ZNFX1, ZNG1B, ZYX

Column: media-5.xlsx-bal_M2_MoMa-Unnamed_0
Genes (1084): ABCA1, ABCG1, ABHD12, ABHD5, ABI3, ACO1, ACOT2, ACOT7, ACOT9, ACP2, ACP5, ACSL1, ACTB, ACTG1, ACTR2, ACTR3, ADAM8, ADAM9, ADAP2, ADAR, ADGRE5, ADH5, ADIPOR1, ADISSP, ADM, ADTRP, AGRP, AHNAK, AIF1, AK2, AKIRIN2, AKR1B1, AKR1C3, ALAS1, ALDH1A1, ALDH2, ALDOA, ALOX5, ALOX5AP, ANKRD22, ANPEP, ANXA1, ANXA4, ANXA5, AP1S2, APEX1, APIP, APOBEC3A, APOC1, APOC2, APOE, APOL6, AQP9, AREG, ARF1, ARF5, ARF6, ARHGAP18, ARHGDIA, ARHGDIB, ARID5B, ARL4C, ARL6IP1, ARL8B, ARLN, ARPC4, ATF3, ATF5, ATG3, ATOX1, ATP13A3, ATP1B1, ATP2A2, ATP5F1E, ATP5IF1, ATP5MC2, ATP5ME, ATP5MG, ATP5MJ, ATP5PO, ATP6V0B, ATP6V0C, ATP6V1A, ATP6V1B2, ATP6V1C1, ATP6V1F, ATP6V1G1, ATRAID, AXL, AZI2, B2M, B3GNT2, B4GALT5, BANF1, BASP1, BAX, BAZ1A, BBLN, BCL2A1, BEX4, BHLHE41, BLOC1S1, BLOC1S2, BLVRA, BNIP3L, BRI3, BSCL2, BSG, BST2, BTG1, C1QA, C1QB, C1QC, C1orf162, C1orf56, C3AR1, C5AR1, C6orf62, CALHM6, CALM1, CALM2, CALM3, CALR, CAMP, CAPG, CAPN2, CAPZA1, CARD16, CASP1, CAT, CBR1, CBX3, CCDC85B, CCDC90B, CCL18, CCL2, CCL23, CCL3, CCL3L1, CCL4, CCL4L2, CCL7, CCL8, CCNI, CCNL1, CCPG1, CCR1, CCRL2, CD14, CD151, CD163, CD164, CD274, CD300E, CD300LF, CD302, CD36, CD37, CD38, CD40, CD44, CD47, CD48, CD52, CD63, CD68, CD69, CD72, CD74, CD82, CD83, CD84, CD9, CD99, CDC42, CDC42EP3, CDKN1A, CDV3, CEBPB, CEBPD, CES1, CFD, CFLAR, CHLSN, CHMP4A, CHP1, CHST11, CHURC1, CIAO2A, CITED2, CKLF, CLEC12A, CLEC2B, CLEC4A, CLIC1, CLTC, CMKLR1, CMPK2, CNBP, CNDP2, CNPY3, COMMD6, COMMD9, COMT, COPS9, COQ2, COX7C, COX8A, COXFA4, COXFA4L3, CPE, CPVL, CREG1, CREM, CRIP1, CRTAP, CSF2RB, CSNK2B, CST3, CSTA, CSTB, CTNNB1, CTSB, CTSC, CTSD, CTSH, CTSL, CTSS, CTSZ, CXCL10, CXCL11, CXCL16, CXCL2, CXCL3, CXCL8, CXCL9, CYB5A, CYB5R3, CYBA, CYP1B1, CYP27A1, CYRIB, CYSTM1, CYTH1, DAZAP2, DBNDD2, DCXR, DDAH2, DDIT3, DDOST, DDX17, DDX3X, DDX5, DDX60L, DECR1, DEFB1, DEK, DEMA1, DMAC1, DMXL2, DNAJA1, DNAJC15, DNASE2, DOK2, DPEP2, DPH3, DPYSL2, DRAM1, DRAP1, DSE, DST, DSTN, DTX3L, DUSP1, DUSP6, DYNC1I2, DYNLT1, ECH1, EDEM2, EEF1A1, EEF1G, EIF1, EIF2AK2, EIF2S2, EIF3E, EIF3G, EIF3H, EIF3K, EIF3L, EIF4A2, EIF4G2, ELF1, ELOB, ELOC, EMILIN2, EMP1, EMP3, ENO1, EPHX1, EPN1, EPSTI1, EREG, ERH, ERP29, ESRRA, ETHE1, ETS2, ETV6, EVI2B, EVL, EWSR1, EZR, FABP4, FABP5, FAM162A, FAM177A1, FAM20C, FAU, FBP1, FCER1G, FCGR1A, FCGR2A, FCGR3A, FCGRT, FCN1, FFAR4, FGL2, FGR, FKBP8, FLNA, FLOT1, FN1, FNDC3B, FNIP2, FOLR3, FOS, FOSB, FPR1, FPR3, FTH1, FUCA1, FUCA2, FXYD6, FYB1, G0S2, GAA, GABARAP, GADD45B, GALM, GAPDH, GBP1, GBP2, GBP4, GBP5, GCH1, GCHFR, GDF15, GIMAP4, GK, GLMP, GLRX, GLUL, GM2A, GMFG, GMPR, GNA13, GNAS, GNB1, GNB2, GNG10, GNG5, GNPTG, GNS, GOLGA4, GPD1, GPNMB, GPR183, GPR65, GPRIN3, GRB2, GRINA, GRN, GSN, GSTK1, GSTP1, GTF2B, GUK1, GYPC, H1-0, H2AJ, H3-3A, H3-3B, HACD4, HAMP, HAVCR2, HCAR2, HCST, HDDC2, HEBP1, HELZ2, HERC5, HES4, HEXB, HIF1A, HK3, HLA-A, HLA-B, HLA-C, HLA-DMA, HLA-DMB, HLA-DPA1, HLA-DPB1, HLA-DQA1, HLA-DQA2, HLA-DQB1, HLA-DRA, HLA-DRB1, HLA-DRB5, HLA-E, HLA-F, HM13, HMGA1, HMGN2, HMGN3, HMOX1, HNMT, HNRNPH1, HNRNPU, HP, HSBP1, HSD17B11, HSD3B7, HSP90AA1, HSP90AB1, HSP90B1, HSPA1A, HSPA5, HSPA8, HSPE1, ICAM1, ICAM2, ID2, ID3, IDO1, IER2, IER3, IFI16, IFI27, IFI27L2, IFI30, IFI35, IFI44, IFI44L, IFI6, IFIH1, IFIT1, IFIT2, IFIT3, IFITM1, IFITM2, IFITM3, IFNGR2, IGF2R, IGFBP2, IGFLR1, IL10RA, IL15RA, IL18, IL1R2, IL1RN, IL27, IL4I1, INHBA, INSIG1, IQGAP1, IRAK1, IRF1, IRF2, IRF7, ISCU, ISG15, ISG20, ITGA5, ITGAM, ITGAX, ITM2B, JAK1, JAML, JPT1, JUN, JUNB, JUND, KDELR1, KLF2, KLF4, KLF6, KLHDC8B, KMO, LACTB, LAIR1, LAMTOR4, LAP3, LAPTM5, LCP2, LDHB, LGALS1, LGALS3, LGALS3BP, LGALS9, LGMN, LHFPL2, LILRB1, LILRB2, LILRB3, LILRB4, LIMS1, LIPA, LITAF, LMBRD1, LMNA, LPL, LRP1, LRPAP1, LSM6, LST1, LTA4H, LY6E, LY86, LYN, LYSMD2, LYZ, M6PR, MAFB, MAN2B1, MAP1LC3B, MAP3K8, MAPK6, MARCHF1, MARCKS, MARCO, MCEMP1, MCL1, MCUB, MDH1, MDK, METRNL, MFSD1, MFSD12, MGAT1, MGLL, MGST2, MGST3, MICOS10, MIDN, MIF, MIF4GD, MIIP, MINK1, MIS18BP1, MLX, MME, MMP19, MNDA, MOB1A, MPP1, MRC1, MRPL17, MRPL23, MRPL27, MRPL54, MRPS18C, MS4A4A, MS4A6A, MS4A7, MSR1, MT-ATP6, MT-ATP8, MT-CO1, MT-CO2, MT-CO3, MT-CYB, MT-ND1, MT-ND2, MT-ND3, MT-ND4, MT-ND4L, MT-ND5, MT-ND6, MT1F, MT1X, MT2A, MTHFD2, MX1, MX2, MXD1, MYADM, MYD88, MYDGF, MYOF, MZT2B, N4BP2L2, NACA, NADK, NAGK, NAMPT, NAP1L1, NAPA, NBN, NBPF14, NCF1, NCF2, NCOA7, NCSTN, NDUFA11, NDUFA12, NDUFA13, NDUFA7, NDUFB1, NDUFB8, NDUFC2, NDUFS5, NECTIN2, NEDD8, NEU1, NEXN, NFE2L2, NFKBIA, NFKBIZ, NGRN, NINJ1, NME2, NMI, NOP10, NOP53, NPC1, NPC2, NPL, NPM1, NR1H2, NR1H3, NR3C1, NRIP1, NRP2, NRROS, NT5C3A, NUCB1, NUP214, NUPR1, OAS1, OAS2, OAS3, OASL, OLR1, OPTN, OSBPL1A, OSCAR, OTUB1, OTUD1, P2RX4, P2RX7, P4HB, PABPC1, PARP10, PARP12, PARP14, PARP9, PCBP1, PCBP2, PCOLCE2, PDE4DIP, PDIA3, PDIA6, PDLIM1, PDXK, PEA15, PEBP1, PECAM1, PET100, PFDN5, PFKFB3, PFN1, PGD, PHACTR4, PHB1, PHF11, PHLDA1, PHLDA2, PHLDA3, PILRA, PIM1, PIM3, PKD2L1, PKM, PLA2G7, PLAAT3, PLAAT4, PLAUR, PLBD1, PLD3, PLEK, PLEKHB2, PLEKHO1, PLPP3, PLSCR1, PML, PNPLA2, PNPLA6, PNRC1, POLD4, POLR2L, POMP, PPARG, PPDPF, PPIB, PPIC, PPP1CB, PPP1R15A, PPP1R18, PPT1, PRCP, PRDX1, PRR13, PRSS21, PSMA1, PSMA2, PSMA6, PSMA7, PSMB10, PSMB2, PSMB6, PSMB8, PSMB9, PSMC2, PSME2, PTAFR, PTGER2, PTMS, PTPMT1, PTPRE, PTTG1IP, PYCARD, PYURF, RAB10, RAB13, RAB1A, RAB20, RAB31, RAB5IF, RAB8A, RABAC1, RABGAP1L, RACK1, RALA, RAP2B, RASSF4, RBM3, RBM39, RBM47, RBMS1, RBP4, RBPJ, RBX1, RETN, REX1BD, RGCC, RGL1, RGS1, RGS10, RHBDD2, RHEB, RHOA, RHOB, RHOC, RHOG, RIGI, RIPK2, RMDN3, RNASE1, RNASEK, RNASET2, RNF114, RNF13, RNF130, RNF19B, RNF213, RPL10, RPL10A, RPL11, RPL12, RPL13, RPL13A, RPL14, RPL15, RPL17, RPL18A, RPL19, RPL21, RPL22, RPL23, RPL23A, RPL24, RPL26, RPL27, RPL27A, RPL28, RPL29, RPL3, RPL30, RPL31, RPL32, RPL34, RPL35, RPL35A, RPL36, RPL36A, RPL37, RPL37A, RPL38, RPL39, RPL4, RPL41, RPL5, RPL6, RPL7, RPL7A, RPL8, RPL9, RPLP1, RPLP2, RPN1, RPS10, RPS11, RPS12, RPS13, RPS14, RPS15, RPS15A, RPS16, RPS17, RPS18, RPS19, RPS2, RPS20, RPS23, RPS25, RPS26, RPS27, RPS27A, RPS28, RPS29, RPS3, RPS3A, RPS4X, RPS5, RPS6, RPS8, RPS9, RPSA, RRAGC, RSAD2, RSL1D1, RSL24D1, RTCB, RTN3, RTN4, RTP4, S100A10, S100A13, S100A4, S100A8, S100A9, SAMD9, SAMD9L, SAMHD1, SAMSN1, SARAF, SAT1, SCARB2, SCCPDH, SCD, SCIMP, SCP2, SCPEP1, SDC2, SDC3, SDS, SDSL, SEC11A, SEC61B, SEC61G, SEC62, SECTM1, SEM1, SEPTIN11, SEPTIN4, SERF2, SERPINA1, SERPINB6, SERPING1, SGK1, SH3BGRL, SH3BGRL3, SH3GLB1, SHFL, SHISA5, SHTN1, SIDT2, SIGLEC1, SIRPA, SKP1, SLAMF7, SLAMF8, SLC25A6, SLC27A3, SLC2A3, SLC31A1, SLC31A2, SLC38A2, SLC39A8, SLC3A2, SLC43A2, SLC7A7, SLCO2B1, SLFN5, SMCHD1, SMIM29, SMIM3, SMIM30, SMPDL3A, SNRPC, SNX1, SNX10, SNX2, SNX6, SOAT1, SOCS1, SOCS3, SOD2, SP110, SPARC, SPCS3, SPHK1, SPI1, SPINT2, SPN, SPP1, SQOR, SQSTM1, SRGAP2, SRGN, SRP14, SSB, SSU72, STAB1, STAC, STAC3, STAP1, STAT1, STAT2, STAT3, STMN1, STOM, STX11, STX4, STXBP2, SUB1, SUPT4H1, SVIL, SYNGR2, TAGAP, TAGLN2, TAOK1, TAP1, TASL, TBC1D4, TBCA, TBXAS1, TCEA3, TCEAL4, TCEAL8, TCF7L2, TCIRG1, TCN2, TENT5A, TFEC, TFRC, TGFB1, TGFBI, TGFBR2, TGM2, TGOLN2, THEMIS2, TIMP1, TKT, TLN1, TLNRD1, TLR2, TMA7, TMBIM1, TMBIM4, TMED10, TMEM123, TMEM140, TMEM14C, TMEM176A, TMEM176B, TMEM179B, TMEM219, TMEM35B, TMEM50A, TMSB10, TMSB4X, TNFAIP3, TNFRSF14, TNFRSF1B, TNFSF10, TNFSF13, TNFSF13B, TNNI2, TNS3, TOMM5, TOMM7, TPM3, TPM4, TREM1, TREM2, TRIM21, TRIM22, TRMT112, TSC22D3, TSPAN3, TSPAN4, TSPO, TTYH3, TUBA1B, TUBA1C, TXN, TXNIP, TYMP, TYROBP, UBA52, UBB, UBC, UBE2D3, UBE2J1, UBE2L6, UBL5, UCP2, UPP1, UQCR11, UQCRB, UQCRH, UQCRQ, USP18, VAMP5, VAMP8, VASP, VAT1, VCAN, VIM, VKORC1, VMO1, VSIG4, WARS1, WBP2, WDR83OS, WIPF1, WSB1, WTAP, XAF1, XRN1, YWHAZ, ZBP1, ZC3HAV1, ZEB2, ZFAND5, ZFP36, ZFP36L1, ZFP36L2, ZNF385A, ZNF638, ZNF706, ZNFX1, ZYX

Column: media-5.xlsx-bal_NK-Unnamed_0
Genes (1202): ABHD5, ABI3, ABLIM1, ACAP1, ACOT7, ACP5, ACSL1, ACTB, ACTG1, ACTN4, ACTR3, ADAM8, ADAR, ADD3, ADGRE5, ADISSP, AGRP, AHNAK, AIF1, AKAP13, AKAP9, AKNA, AKR1B1, ALDH1A1, ALDH2, ALDOA, ALOX5, ALOX5AP, ANKRD12, ANKRD44, ANXA1, ANXA2, ANXA2R, ANXA5, ANXA6, AOAH, AP2S1, APBB1IP, APLP2, APMAP, APOBEC3A, APOBEC3G, APOC1, APOC2, APOE, APOL6, APRT, AQP9, ARAP2, AREG, ARF1, ARF5, ARF6, ARGLU1, ARHGAP15, ARHGAP30, ARHGAP45, ARHGAP9, ARHGDIA, ARHGDIB, ARHGEF1, ARHGEF3, ARID4B, ARID5A, ARL4C, ARL6IP1, ARL6IP6, ARLN, ARPC1B, ARPC3, ARPC5L, ASAH1, ATF3, ATF5, ATOX1, ATP1B1, ATP2B4, ATP5F1B, ATP5F1E, ATP5ME, ATP5MF, ATP5MG, ATP5MJ, ATP5MK, ATP5PO, ATP6V0B, ATP6V0C, ATP6V1B2, ATP6V1F, ATP6V1G1, ATP8B4, ATRX, AUP1, AXL, B3GNT2, B4GALT5, BAG1, BATF, BAZ1A, BAZ1B, BCL2A1, BCLAF1, BDP1, BHLHE40, BHLHE41, BIN1, BIN2, BIRC3, BLOC1S1, BLVRA, BLVRB, BPTF, BRD2, BRI3, BST2, BTF3, BTG1, BTG2, BTN3A1, BTN3A2, BTN3A3, BUB3, C11orf58, C12orf57, C12orf75, C1GALT1, C1QA, C1QB, C1QC, C1orf162, C1orf56, C21orf91, CALCOCO2, CALHM6, CALM1, CALM2, CALR, CAPG, CAPN2, CAPZB, CAT, CBLB, CCDC69, CCDC85B, CCDC88A, CCL2, CCL3, CCL3L1, CCL4, CCL4L2, CCL5, CCL7, CCL8, CCND2, CCND3, CCNI, CCNL1, CCR1, CD14, CD163, CD2, CD247, CD2AP, CD300A, CD300E, CD302, CD37, CD38, CD3D, CD3E, CD3G, CD44, CD48, CD52, CD53, CD63, CD68, CD69, CD7, CD74, CD81, CD83, CD8A, CD8B, CD9, CD96, CD99, CDC37, CDC42, CDK17, CDK2AP2, CDK6, CDKN1A, CDKN1B, CDKN2D, CEBPB, CEBPD, CELF2, CENPC, CES1, CFD, CFLAR, CHCHD10, CHD2, CHP1, CHST11, CHST12, CIRBP, CISH, CLDND1, CLEC12A, CLEC2B, CLEC2D, CLEC7A, CLIC1, CLIC3, CLU, CMC1, CMPK2, CMTM3, CNBP, CNN2, COMMD6, COPS9, CORO1A, CORO1C, COTL1, COX17, COX5A, COX5B, COX6B1, COX6C, COX7B, COX7C, COXFA4, COXFA4L3, CPNE1, CPVL, CREG1, CREM, CRIP1, CSK, CST3, CST7, CSTA, CSTB, CTNNB1, CTSB, CTSC, CTSD, CTSH, CTSL, CTSS, CTSW, CTSZ, CXCL10, CXCL11, CXCL16, CXCL2, CXCL8, CXCR3, CXCR4, CXCR6, CYBA, CYBB, CYFIP2, CYLD, CYP27A1, CYRIB, CYTIP, DAB2, DAZAP2, DCK, DCXR, DDIT4, DDOST, DDX17, DDX5, DDX6, DDX60, DDX60L, DEF6, DEFB1, DEK, DENND2D, DGUOK, DMAC1, DNAJB1, DNAJC1, DOCK10, DOCK8, DPYSL2, DRAP1, DSTN, DTX3L, DUSP1, DUSP2, DUSP6, DYNLL1, DYNLT1, EEF1A1, EEF1B2, EEF1D, EEF2, EID1, EIF1, EIF2AK2, EIF2S2, EIF3E, EIF3F, EIF3G, EIF4A2, EIF4G1, EIF4G2, EIF5A, ELF1, ELOB, EMB, EMD, EMP1, EMP3, ENDOD1, ENO1, EOMES, EPB41, EPC1, EPSTI1, ERAP2, ESRRA, ETS1, EVI2B, EVL, EWSR1, EZR, FABP4, FABP5, FASLG, FBP1, FBXO6, FCER1G, FCGR1A, FCGR2A, FCGR3A, FCGRT, FCMR, FCN1, FCRL6, FGD3, FGFBP2, FKBP11, FLI1, FLOT1, FN1, FNBP1, FNBP4, FNDC3B, FNIP2, FOS, FOSB, FPR1, FTH1, FTL, FUS, FXYD5, FYB1, FYN, FYTTD1, G0S2, GAA, GABARAP, GADD45B, GALM, GAPDH, GATA3, GBP1, GBP2, GBP4, GBP5, GCA, GCC2, GCH1, GCHFR, GIMAP1, GIMAP2, GIMAP4, GIMAP6, GIMAP7, GLRX, GLUL, GMFG, GNB2, GNG2, GNG5, GNLY, GNPTAB, GOLGA4, GOLGB1, GPBP1, GPNMB, GPR171, GPR174, GPR183, GPR25, GPX4, GRINA, GRN, GSTK1, GSTO1, GSTP1, GUK1, GYG1, GZMA, GZMB, GZMH, GZMK, GZMM, H1-4, H3-3B, H4C3, HAVCR2, HCK, HCLS1, HCST, HELB, HELZ2, HERC5, HERC6, HERPUD2, HES4, HEXA, HEXB, HIF1A, HLA-A, HLA-B, HLA-C, HLA-DMA, HLA-DMB, HLA-DPA1, HLA-DPB1, HLA-DQA1, HLA-DQB1, HLA-DRA, HLA-DRB1, HLA-DRB5, HLA-E, HLA-F, HM13, HMGA1, HMGN4, HMOX1, HNMT, HNRNPA0, HNRNPA1, HNRNPA2B1, HNRNPA3, HNRNPC, HNRNPDL, HNRNPF, HNRNPH3, HNRNPK, HNRNPR, HNRNPU, HNRNPUL1, HOPX, HP, HSD17B11, HSH2D, HSP90AA1, HSP90B1, HSPA1A, HSPA1B, HSPA5, HSPA8, HSPB1, ICAM3, ID2, IDH2, IDO1, IER2, IER3, IFI16, IFI27, IFI30, IFI35, IFI44, IFI44L, IFI6, IFIH1, IFIT1, IFIT2, IFIT3, IFIT5, IFITM1, IFITM2, IFITM3, IFNG, IFNGR2, IGF1, IGSF6, IKZF1, IKZF3, IL10RA, IL16, IL1RN, IL27RA, IL2RB, IL32, IL7R, ILK, IMP3, INHBA, INPP5D, IPCEF1, IQGAP2, IRF1, IRF2, IRF7, ISG15, ISG20, ITGA4, ITGAL, ITGB1, ITGB7, ITK, ITM2A, ITM2B, ITM2C, IVNS1ABP, JAK1, JAML, JPT1, JUN, JUNB, KCTD12, KDM5A, KHDRBS1, KIAA0040, KIF2A, KIR2DL4, KLF2, KLF6, KLRB1, KLRC1, KLRC3, KLRD1, KLRF1, KMT2E, KPNB1, KRAS, KRTCAP2, LAG3, LAMP2, LAMP3, LAMTOR1, LAMTOR2, LAMTOR4, LAMTOR5, LAP3, LAPTM4A, LAPTM5, LAT, LBH, LCK, LCP1, LCP2, LDHA, LGALS1, LGALS3, LGALS3BP, LGMN, LILRB4, LIMD2, LIMS1, LIPA, LITAF, LNPEP, LPIN2, LPL, LRP1, LRP10, LRPAP1, LSM14A, LSM2, LSP1, LST1, LTA4H, LTB, LUC7L3, LY6E, LY86, LY96, LYN, LYSMD2, LYST, LYZ, MACF1, MAFB, MAP3K8, MARCHF1, MARCKS, MARCO, MAT2B, MATK, MBNL1, MBP, MCEMP1, MCL1, MCTP2, MDH1, MED10, MGAT1, MGST2, MGST3, MICOS10, MIER1, MIF, MNDA, MOB1A, MRC1, MRFAP1L1, MRPS6, MS4A4A, MS4A6A, MS4A7, MSN, MSR1, MT-ATP6, MT-ATP8, MT-CO1, MT-CO2, MT-CO3, MT-CYB, MT-ND1, MT-ND2, MT-ND3, MT-ND4, MT-ND4L, MT-ND5, MT-ND6, MT1X, MT2A, MTHFD2, MX1, MX2, MXD1, MYCBP2, MYH9, MYL12A, MYL12B, MYL6, N4BP1, N4BP2L2, NACA, NAMPT, NAP1L1, NAP1L4, NAPA, NCF1, NCF2, NCOR1, NCOR2, NCR1, NDUFA1, NDUFA11, NDUFA13, NDUFA3, NDUFB1, NDUFB2, NDUFB8, NDUFC2, NDUFS5, NEDD8, NENF, NFATC2, NFKBIA, NFKBIZ, NHERF1, NINJ1, NIPBL, NKG7, NLRC3, NLRC5, NME2, NMI, NONO, NOP10, NOP53, NPC2, NPM1, NR3C1, NSD3, NT5C, NT5C3A, NUB1, NUCLEOLIN, NUP214, NUPR1, OAS1, OAS2, OAS3, OASL, OAZ1, OCIAD2, ODF2L, OGFR, OGT, OLR1, OPTN, OSTF1, OTUB1, PABPC1, PAFAH1B1, PALM2AKAP2, PARP1, PARP10, PARP12, PARP14, PARP8, PARP9, PAXX, PCBP1, PCGF5, PCM1, PCOLCE2, PDCD4, PDCD6, PDIA3, PDIA6, PDLIM1, PEBP1, PET100, PFDN5, PFN1, PGAM1, PGD, PHF11, PHF3, PHLDA1, PHLDA3, PHYKPL, PIK3CD, PIK3R1, PILRA, PIM1, PIM2, PIM3, PITPNC1, PLAAT4, PLAC8, PLAUR, PLBD1, PLD3, PLEK, PLEKHF1, PLIN2, PLP2, PLSCR1, PLXDC2, PML, PNISR, PNN, PNPLA6, PNPT1, PNRC1, PNRC2, POLR1H, POLR2L, POMP, PPARG, PPIB, PPM1K, PPP1CA, PPP1R12A, PPP1R15A, PPP1R18, PPP1R2, PPP2R1A, PPP3CC, PPP4C, PPP4R3B, PPT1, PRDM1, PRDX1, PRF1, PRKACB, PRKCH, PRKD2, PRKX, PRMT2, PRPF40A, PRRC2C, PSAP, PSIP1, PSMA2, PSMA4, PSMA5, PSMA6, PSMA7, PSMB10, PSMB8, PSMB9, PSME1, PSME2, PSTPIP1, PTGER2, PTGES3, PTMA, PTPMT1, PTPN22, PTPN4, PTPN7, PTPRC, PTPRCAP, PTPRE, PYCARD, PYHIN1, RAB11B, RAB13, RAB1B, RAB24, RAB27A, RAB29, RABAC1, RABGAP1L, RAC1, RAC2, RAD21, RALA, RALY, RAN, RAP1B, RASA2, RASAL3, RASSF1, RASSF5, RBBP6, RBCK1, RBL2, RBM39, RBMS1, RBP4, RCSD1, REL, RELB, RESF1, RETN, RGCC, RGS1, RGS10, RHOA, RHOF, RHOH, RIGI, RIPOR2, RNASE1, RNASET2, RNF167, RNF213, RNPS1, ROCK1, RPL10, RPL10A, RPL11, RPL12, RPL13, RPL13A, RPL14, RPL15, RPL17, RPL18, RPL18A, RPL19, RPL21, RPL22, RPL22L1, RPL23, RPL23A, RPL26, RPL27, RPL27A, RPL28, RPL29, RPL3, RPL30, RPL31, RPL32, RPL34, RPL35, RPL35A, RPL36A, RPL37, RPL37A, RPL38, RPL39, RPL4, RPL41, RPL6, RPL7, RPL7A, RPL9, RPLP0, RPLP1, RPLP2, RPS10, RPS11, RPS12, RPS14, RPS16, RPS17, RPS18, RPS19, RPS2, RPS20, RPS21, RPS23, RPS24, RPS25, RPS26, RPS27, RPS27A, RPS27L, RPS29, RPS3, RPS3A, RPS4X, RPS4Y1, RPS5, RPS6, RPS7, RPS8, RPS9, RPSA, RSAD2, RSBN1L, RSF1, RSL24D1, RSRP1, RTN3, RTN4, RTP4, RUNX3, S100A10, S100A11, S100A12, S100A13, S100A4, S100A6, S100A8, S100A9, SAMD3, SAMD9, SAMD9L, SAMSN1, SARAF, SASH3, SAT1, SATB1, SCD, SCML4, SDCBP, SDS, SEC11A, SEC61B, SEC62, SELL, SELPLG, SEMA4D, SEPTIN1, SEPTIN6, SEPTIN7, SEPTIN9, SERBP1, SERF2, SERPINA1, SERPINB1, SERPINB9, SERPING1, SETD2, SETX, SF1, SF3A2, SF3B1, SF3B2, SF3B4, SFPQ, SGK1, SH2D1A, SH2D1B, SH2D2A, SH3BGRL, SH3BGRL3, SH3BP1, SHFL, SHISA5, SIGIRR, SKAP1, SLA, SLA2, SLAMF7, SLC11A1, SLC25A37, SLC25A6, SLC2A3, SLC38A1, SLC38A2, SLC3A2, SLC7A5, SLC7A7, SLCO2B1, SLFN12L, SLFN5, SLIRP, SLTM, SMARCA5, SMCHD1, SMCO4, SMG1, SMIM30, SNRPA, SNRPD2, SNX10, SNX20, SNX6, SOCS1, SOD2, SON, SP100, SP110, SP140, SPI1, SPOCK2, SPP1, SPSB3, SPTAN1, SQSTM1, SRGN, SRP14, SRP9, SRSF10, SRSF11, SRSF5, SRSF7, SSNA1, SSR2, STAG2, STAT1, STAT2, STAT3, STAT4, STK10, STK17A, STK17B, STK4, STMN1, STOM, STXBP2, SUB1, SUN2, SVIL, SYNE1, SYNE2, SYNRG, SYTL1, SYTL2, SYTL3, TAF15, TAF7, TAGAP, TAOK1, TAP1, TAPBP, TBC1D10C, TBCA, TBX21, TC2N, TCEA1, TCEAL4, TCF7, TCF7L2, TCIRG1, TERF2IP, TES, TFEC, TFRC, TGFB1, TGFBI, TGM2, TGOLN2, THRAP3, TIGIT, TIMP1, TIMP2, TINF2, TKT, TLE5, TLN1, TMBIM4, TMC8, TMEM109, TMEM123, TMEM140, TMEM258, TMEM35B, TMEM50A, TMSB10, TMSB4X, TMX4, TNF, TNFAIP3, TNFAIP8, TNFRSF18, TNFRSF1B, TNFSF10, TNFSF13B, TNFSF14, TNIP1, TNNI2, TOMM7, TOX, TPI1, TPM3, TPM4, TPR, TPST2, TRABD, TRAF3IP3, TRAF5, TRAFD1, TRANK1, TREM1, TREM2, TRIM21, TRIM22, TRIM56, TRIR, TSC22D3, TSC22D4, TSEN54, TSPO, TUBA1B, TUBA4A, TXK, TXN, TXNIP, TYMP, TYROBP, UBA52, UBAC2, UBB, UBC, UBE2D2, UBE2D3, UBE2I, UBE2J1, UBE2L6, UBE3A, UBL5, UCP2, UPP1, UQCR10, UQCR11, UQCRB, UQCRH, UQCRQ, USP15, USP18, UTRN, VAMP5, VAMP8, VCP, VIM, VKORC1, VMO1, VPS13C, VPS37B, VSIG4, WARS1, WAS, WDR1, WIPF1, XAF1, XBP1, XCL1, XCL2, XRN1, YBX1, YTHDC1, YWHAB, YWHAQ, YWHAZ, ZAP70, ZBP1, ZC3HAV1, ZEB2, ZFP36, ZFP36L1, ZFP36L2, ZNF683, ZNF800, ZNFX1, ZRANB2, ZYX
